Gene lists read by software from the paper's tables and supplementary files (Rummagene). Names were converted to human gene symbols, whatever the organism studied; row order is not kept.

Genes (21): MORF4L1 GNAS PRSS12 RAC1 YKT6 SEMA3C CSDE1 ARHGAP35 SKIC3 PLPP5 STRADA RPL6 HSPA5 CALM2 MAT2A ALKBH5 EIF3A FAM234A RPLP0 STRN4 SF3B2
Column: ijms-17-01113.nxml--Gene
Caption: expressed genes, they were assessed using literature search and UniProt KB and SwissProt databases (**Table 4**)  Functions of predicted proteins encoded by differentially expressed genesCell death and cell survivalCSDE1HSPA5Inhibits p53-dependent apoptosis via PERK/eIF2 activation [31] and apoptosis via PERK/eIF2/NF-κB [32]Enhances apoptosis via PERK/eIF2/ATF4/CHOP pathway [32]MAT2AMORF4L1RAC1Promotes drug-induced apopotosis via JNK pathway [36]RPLP0SEMA3CYKT6Cell cycleCALM2RPL6STRADASTRN4Cellular stressUnder ER stress, reduce translation and protein synthesis via PERK/eIF2 [5]Cell shape, motility and polarityProtein synthesisUnder stress conditions, helps eIFs and other ITAFs to initiate alternative IRES-mediated protein synthesis [56]EIF3ASF3B2TTC37Ca2+-signalingEnzymatic and protein-protein interactionsRPL0

Genes (15): SF3B2 HSPA5 SKIC3 SEMA3C RPL6 RPLP0 YKT6 RAC1 CALM2 STRN4 CSDE1 MAT2A EIF3A MORF4L1 STRADA
Column: ijms-17-01113.nxml--Functions

Paper: PMC4964488
